Paper: PMC12121814 (part 2 of 2)
Source: Rummagene, which extracts columns of genes from supplementary tables. Genes are given as human symbols even where the study used another organism, and not in the table's order.

Column: pone.0324179.s011.xlsx-Sheet1-Unnamed_1
Genes (803): KRT26, ITM2B, TUBB6, EFNB3, NCKAP1, FN1, EEA1, ARPC3, S100A10, RAP2B, RAB9B, RAB6B, F3, GPI, HSPB1, MXRA8, TTYH3, HSPA12A, GRHPR, GNG12, SNX18, RRAS, PPFIA3, C5, RAB21, TBC1D20, S100A4, C1QL1, IL36A, KRT8, ACTR3, NAPA, EHBP1, KRT18, IL11RA, IL2RB, S100A7, ITGA1, EFNB1, CPNE3, C9, DDX19A, C1QL3, IL3, RAB30, IL26, GLIPR1, RAPGEF2, FAS, C1QA, GAA, EFNA4, ARPC5, PCBP1, ILK, ITM2C, ATP2B2, VCP, PSMD9, FASN, PRDX6, TMX4, SLC3A2, ACTBL2, MTHFD1, CRYAB, C4BPA, PSMA5, MASP1, EFNA2, PPIL1, NRP2, TMX1, IL9R, EPHB6, IL31, PTX3, YWHAQ, ACSL4, IL3RA, EHD1, KRT25, RAB33A, TSG101, RDX, SNX12, IDH1, RAB39B, CAPG, EPHA1, DDAH1, PSMB1, IL17D, RAB9A, KRT6C, IL34, AGT, PSMB6, ANGPTL2, LOXL3, PLBD2, IL4, ITGA5, PSMB9, TMEM63B, PSMD14, IL16, TAGLN, PPIC, PSME1, NID2, COL15A1, EFNA3, PSMB8, S100A3, ATP5PB, KIF3B, PSMB5, FAT1, AHCYL1, POSTN, KRT23, PEBP1, PSMC3, EPHA3, IL18R1, ITGB5, DIP2A, IL1RAPL2, CEP250, RPL18, ATP6V0A1, APOB, SLC16A1, C2, FGB, SERPINE1, PSMA1, GSPT1, STXBP2, SLC1A5, KRT222, RAB38, PAFAH1B2, CLIC4, ITIH2, KRT5, RAB37, ANXA5, VDAC1, IL37, RAB10, AP2M1, OXSR1, MYH9, IL18RAP, YWHAH, EPHX4, SERPINE3, KRT7, SPAG9, IL27, MYH14, VASN, TUBB4B, APOE, CLTC, IQGAP1, IL6R, APRT, PLS1, RAB5A, CRELD2, EED, DSC2, PDCD6IP, P3H1, HSPG2, IL17A, CSE1L, LAMP2, CRELD1, TPP1, NOTCH4, KRT24, PLS3, CAPZB, FKBP4, RPL19, CAPN1, TMEM63C, CCT5, PSMD8, ALDH3B1, MYH10, TTN, RAB11A, DIP2B, VDAC3, KPNB1, TUBB3, IL19, HRAS, IL36R, SERPINF1, IL17C, DYNC1H1, MYO1C, IL12RB1, PPIA, RAB7A, PSMA2, TAX1BP3, S100A13, RAB15, PSMC6, IL23R, S100G, ANXA1, NID1, CAP1, IST1, ADH5, NRAS, EPHA2, PSMD11, IL18, SH3BGRL3, S100B, S100A12, DCTN3, RPL28, MOGS, KRAS, PSMG4, SPP1, CLU, GNA11, PSMD3, GPX4, ARPC4, KRT31, FETUB, FCGBP, ARPC5L, IL5, RAB2A, CDK5, IL10RB, PSMB10, TMX2, GPX3, LAMB1, IL22RA2, PFN2, KRT36, IL1R1, DIP2C, PKM, RARS1, RAB24, LAP3, COL6A2, ABI1, IL33, ANXA3, RAB3A, ACTR2, NOTCH3, CUBN, KIF11, PFN1, ATP6V1B2, PSME2, IL7, GNAI1, KRT9, RAB35, RAB11B, IL23A, PSMD13, KRT32, EHD4, RPS19, SPP2, RAB1A, FASLG, EPHB4, C8G, RAC3, GANAB, TGFB1, RAB27A, YWHAZ, CPNE2, RHOG, RPS10, ALDH9A1, IL13RA2, RAB40B, SMURF1, PSMG2, S100A16, TMEM59, FUCA1, NAA50, HNRNPL, HSPA5, RPS18, ADIPOQ, AHNAK, EVPL, PSMA4, RAB43, COL1A1, PSMD5, MMP3, ITGB7, COL6A3, IL10, PSMD1, STOML3, IL17RC, RAB13, DNAJC13, RAB19, CHMP2A, EPHA4, HP, PRDX5, CPNE5, C6, RAB17, IL12B, YWHAG, MYO1B, DNAJA1, CP, MYOF, CDC42BPB, FLNC, RAB3D, IL17RA, RAB14, GNB1, TMEM63A, PEF1, PSMA7, RAB28, VAMP8, NPM1, CXCR4, RAB12, RALA, IL2RA, ALDOA, G6PD, ATP6V0E2, IL7R, PRKAR2A, SRI, C1QC, IL17RD, PTGFRN, SERPINA3, CLIC1, PSMG1, TUBA1B, RAB8A, GNG5, CHMP1B, RALB, TUBB2A, RAB29, EPHA5, CLTB, LAMC1, S100A5, IL17REL, PXDN, DCTN6, MFGE8, PPFIA4, C1QBP, IL2RG, DDX5, ORM1, RPL18A, NARS1, ACTN1, PSMB7, LOXL1, S100A2, M6PR, VAT1, PDCD10, S100A14, RAB18, NAGK, PAFAH1B3, ITGB1, PSMC5, MMP2, SCAMP3, SNX3, EFNA1, RACK1, LAMP1, F10, ITGAV, ITIH4, EPHA6, ANXA6, KRT40, RAB20, CLTA, VEGFB, SEC13, KRT2, YWHAB, ATP6V1D, RAP1B, KRT20, KRT72, TAGLN2, KRT35, KRT77, CYFIP1, COL11A1, GDI2, PSMB4, FLNA, IL38, FTH1, PDCD6, LOXL2, RAB4A, EPHX2, IGF2R, IL25, RAB26, KRT3, PSME4, PWWP2B, OTUB1, CSRP1, ECE1, EPPK1, IL1R2, COL2A1, ITSN2, IGSF8, STXBP1, VAMP7, PSMB3, MYO1D, TUBB2B, EPHX1, C7, SOD3, CNTLN, IL20RB, IL15RA, COL6A1, SOD1, RAB25, DNPEP, ATIC, ST14, EPHA7, IL20RA, TPI1, SLC4A2, PFKL, EFNA5, IL10RA, EHD3, PLD3, NOTCH2, CC2D1A, IL6ST, C3, WDR1, IL36G, ANXA4, EHBP1L1, RAB31, CAPZA3, PPL, RAB3C, C8A, KRT76, IL1RAP, IL6, SMURF2, CCT6A, IL5RA, EMILIN1, SOD2, RAB44, IL1A, F2, KRT79, C8B, HSPD1, EPHX3, EHD2, ARL8A, IL36B, C1QL2, MYO1E, ITGA6, ST13, RHOA, RAP2C, PSMD4, ARL3, TMX3, CCT4, MSN, SLC22A11, IL15, TUBA1A, MVP, RAB5B, IL4I1, KRT6A, EPB41L1, LAMA5, EPHA10, CCT2, PLOD1, UGP2, RAC1, COL5A2, IL17RB, LDHA, APPL2, PPFIA1, SERPINA1, LDHB, EPHB1, ALB, PAFAH1B1, PSMD7, CCT3, PLOD3, IL1RAPL1, FMNL3, IQGAP3, SLC1A4, IL36RN, GNAI2, RAB27B, ACTB, MARCKS, S100A9, SPTBN1, KRT80, RAC2, RAB42, MPZL1, EEF2, STOML1, IQGAP2, HSPA8, ITGA3, ARHGDIB, ACTR1A, BGN, YWHAE, ITGB2, IL4R, COL3A1, KRT75, RAB2B, STOML2, RAB33B, KRT39, CCT8, KRT27, PLXNB2, KRT73, RAB3B, PSMC3IP, TCP1, PFKP, HBB, PGM1, LMAN2, PSMA8, KRT71, EEF1A1, SFN, RAN, VCL, DCTN1, DCN, EIF3H, WHR1, RAB8B, RPS11, RAB1B, S100A11, N4BP2L2, TBC1D21, S100A1, LGALS3, IL12A, ATP6AP1, RAB32, PSMF1, TF, DDX19B, RAB36, DCTN5, FLNB, PACSIN2, NOTCH1, PSMG3, ALCAM, OLA1, GNAI3, IL32, VAMP3, PSMD6, EPHB2, NARS2, CPNE4, PGD, PNP, PPIB, RAB5C, STK25, ANXA13, PSAT1, COL5A3, CAPZA2, PSMB11, TG, COL12A1, HTRA1, ENG, ANXA11, IL17F, ARPC2, PLOD2, SERPINC1, IL18BP, EPHA8, IL2, NPEPPS, KRT6B, MAMDC2, CD5L, JADE1, C1QB, EPHB3, PSME3, ROR1, ITIH3, GC, ALDOC, CYSTM1, CKAP4, KRT34, PSMB2, NONO, SERPINE2, ROR2, CHMP4B, ANXA7, RAB40C, EPB41L2, F5, PSMC2, KRT74, IL1B, SLC29A1, THBS1, LDHAL6B, GSN, FIGNL2, KRT19, ACAN, RAB7B, CAND1, KRT4, RPS12, ALDH1L1, GALK1, IL1RN, DCTN2, AKR1A1, C4BPB, CACNA2D1, GOLGA7, RAB23, PPP1R7, S100A8, CXCL12, IL13, ANXA2, JADE2, DDX3X, RHOB, IL13RA1, STK24, PFKM, RENBP, IL20, PHGDH, KRT28, SDCBP, RAB22A, DSTN, HBE1, LAMTOR1, PLAU, FGG, GLB1L3, PSMA3, PSMC1, IL24, PSMD10, AFP, MAN2B1, CDC42, PKLR, IL21, IL31RA, CAPN2, RAB39A, CYFIP2, PARK7, SERPIND1, HSPA2, GLG1, TLN1, N4BP2L1, IL12RB2, GAPDH, TKT, DDAH2, TUBB4A, FGA, CPNE1, NUTF2, IL11, BASP1, IL17RE, PSMD12, ADGRV1, MBL2, TOLLIP, MAN1A1, PSMD2, IL22, DNM2, PSMC4, VDAC2, VEGFA, SLC25A3, FIGNL1, IL33R, IL22RA1, RAPGEFL1, VASP, ADAM10, UBA1, CHP1, SERPINB1, RAB6A, TUBB1, ARRDC1, EFNB2, IL21R, CHMP6, CROCC, RRAS2, FAT4, NT5E, MINK1, CNDP2, FLOT1, SERPINF2, VEGFC, VTA1, RHEB, GLIPR2, FLOT2, ATP1B1, PSMA6, RAB4B, DDB1, MMP1, IL9, DCTN4, RAB34, ARF1, IL17B, IL27RA, GNAQ

Column: pone.0324179.s020.xlsx-Sheet1-Unnamed_1
Genes (516): RAB21, ATP6V1A, CUX2, KCNQ2, PKLR, WASL, FABP1, SLC22A4, NAA50, TGM2, RAB7A, DNM2, HGS, PGD, RAP2C, UGP2, ACP2, SLC5A4, DDAH1, RAB3GAP1, ANXA6, S100P, EGF, SCIN, TLN1, KNG1, B4GALT1, PPP1R7, EEF1A1, ANXA4, RYR1, ASAH1, ANXA11, SNX18, TUBB2A, CPNE3, AP2M1, CCT3, ASL, CHMP2A, BROX, TIMM10B, DNAJC13, EIF3H, KIFC3, SAMM50, DSP, MYO1B, KIF3B, DDX5, CSTB, PSMA4, SCPEP1, ITLN1, PSMB1, PWWP3B, BLVRB, DNAJA2, VASP, PFN1, ITGAV, SEC13, NHERF1, CAMK4, GSS, GNG12, GPI, RNH1, HRAS, CCT8, EGFR, MYH3, LGALS3, FAM20C, CUBN, SERPINA7, PTPN23, CFI, MYH13, P2RX4, PATJ, COASY, PHB1, COBLL1, LDHB, PPFIA2, NBN, LRP2, HUWE1, ITSN2, EPHB1, CAND1, DBNL, ARG1, FBP1, VPS13C, ANO6, UBL3, LYPLA2, PALS1, MTNAP1, CCDC180, ATP5F1A, UACA, ADGRV1, RREB1, SLC12A1, CYFIP2, C16orf89, C5, PTGR1, EPCAM, SMC2, SMURF1, AMN, A2ML1, CHMP2B, THBS1, EEA1, IQGAP2, FLNA, SLC39A5, MYH14, ITGB8, ADCY1, RUSC2, VAMP7, NEBL, ALK, SLC5A2, PDE8A, DOP1B, CAPZA2, MYO6, HSPG2, ATP6V0A1, GK2, FKBP5, GLIPR2, NDRG1, KPNB1, LRRC15, GPT, AMBP, ACSL4, FGA, DYSF, P4HB, NAPEPLD, MTAP, GAK, KIF12, VWF, NIPBL, ATP5F1B, VPS4B, ERMN, GRID1, TMPRSS2, ABCC11, CYBRD1, AOX1, BAIAP2L1, C9, SHMT2, CSE1L, UTRN, CCT5, COL6A3, H4C1, EVPL, EPS8, FN1, MTCL2, UBAC1, ANKFY1, SCEL, MYO1C, GPR155, CDHR2, ANXA7, NPM1, TAX1BP3, FAM209A, RAB19, PSMA2, FABP3, TSPAN3, TASOR2, SFN, ANPEP, ALCAM, CDK5RAP2, FKBP4, KALRN, SNCG, SLC22A2, SERPINB13, DPP4, STK25, CAPN5, LAMTOR1, RACK1, ARMC3, CREB5, CRNN, BLVRA, GNAQ, RAN, EPHX2, PTPN6, SLC25A1, CDC42BPA, MYO15A, GSR, RAPGEF3, ATP6V0A4, STK11, WIZ, DDX19B, DNAH8, TTN, TAOK1, SPATA31H1, NEB, MYH9, AHSA1, PPIA, DSG3, MTHFD1, A1BG, NQO1, SCN10A, CFH, COTL1, STRIP1, SPAST, PEBP1, IGF2R, MBD5, FBP2, ACOT11, SPEN, H1-2, CEP250, PAFAH1B2, OSR1, HYAL2, TUT4, SPTBN1, YWHAH, LAMP1, CTNS, RBL2, APOE, STXBP4, ARL8A, GIPC2, UPB1, PM20D1, MELTF, MPO, CDC42BPB, XPNPEP2, PLOD3, MMRN2, PRDX5, LTA4H, FIGNL1, HNRNPL, CSK, FCN2, BBOX1, FRK, TF, DYNC1H1, HRG, SORL1, CTSA, ATP6V1H, ABCB7, MUC1, MAN2A1, MYOF, KHK, SLC22A12, PKD2, PIK3C2B, ABHD14B, GDI2, ALAD, CETP, CFAP20, PTPN13, FLOT2, CP, GBE1, NCKAP1, RHOA, C6orf58, FLNB, ENPEP, ROBO2, EML5, PTBP1, RAB10, MNDA, GNB1, CAMP, SERPINB3, STXBP2, PKD1, MYO1D, NAPSA, PKM, AHNAK, LRRK2, MITF, SUSD2, CLIC6, SERPING1, MYO5B, SLIT2, VPS13D, PNP, PRKCD, OLFM4, VAT1, PSMB2, DCD, GLB1, NAGK, CPVL, ITGA3, PLS1, F11, TCP1, PSAT1, ALB, SIAE, QDPR, AHCY, GPX4, CEACAM5, CSRP1, DYNLRB1, TSPAN6, CDK1, HPD, DDC, AP1M2, FASN, ANXA2, IRF6, SMPDL3B, HBS1L, GPRASP3, ACOT8, RAB33B, TUBB6, MEGF8, SYNPO, SLC4A4, GEMIN4, RAB15, MDH2, MOGS, AKR1B1, DDX3X, GRB2, SLC1A1, RAB27A, ALDH3B1, ITGB1, PDCD10, TEKTL1, TKFC, WNT5B, FTCD, PSMD12, ATIC, IDH1, ATAD2, RNASE1, HEBP1, EPPK1, FUCA1, C19orf18, UBA1, BAIAP2, SPON2, APBA2, SNX9, MINK1, RBM3, HBB, TOLLIP, LAMA5, RDH5, ATRN, KIF3A, ARSF, IQGAP1, HSPA2, DNASE1L3, RBP4, MXRA5, PLEKHA1, CAPN7, TECTA, DYNC2H1, REN, SLC15A2, ARL3, PKHD1, PIK3C2A, SLC5A10, FBL, JUP, BEND7, ANXA5, SNX3, TGM4, VCL, ACAA2, NAA16, CKAP4, CREBBP, PRKCH, ALDOA, LCP1, SNF8, DNPEP, ACLY, DNAJC7, GM2A, ADIRF, RAB8B, DNM1L, C1orf116, VIL1, GSN, SH3BP4, LRAT, RAB29, COL6A1, CNKSR2, HEBP2, RFC1, RAB3D, CAPZB, ITM2C, CTSC, APAF1, CUL4B, TEKT3, XPNPEP1, CUL3, GSTA1, MVB12A, ICAM1, OSBP2, H2AC21, GUSB, EEF2, CHMP3, ENPP6, TOM1L2, MSN, GFRAL, ACTBL2, SHROOM2, FCGBP, PLEKHA7, PTTG1IP, ACTN1, PPL, GLO1, PSMD8, CHMP4B, GALM, ATP6V0C, SERPINF1, PKD1L3, LAMC1, SMO, RAB2A, ALPL, GAA, CHMP1A, HSPA1B, EHD2, HSPA5, PRRC2A, TBC1D10A, CLTC, ARHGEF12, UMOD, PROM1, ATP6V0D2, ITGA1, CROCC, ZNF114, FAT1, GABRB2, PCBP1, GSTP1, VDAC1, PRKAR2A, DDB1, ANXA3, CNTLN, CAB39L, AHCTF1, NDRG3, HSPA8

Column: pone.0324179.s020.xlsx-Sheet1-Unnamed_9
Genes (297): RAB5B, LAMB1, GOLGA7, OTUB1, ACO1, MASP1, TG, PSMA1, LMAN2, ENG, CARMIL1, TMEM59, VAMP8, RPL18A, HP, POSTN, ITM2B, PLOD1, TTYH3, BGN, NONO, ITGA6, PGM1, PPIB, ARPC4, S100A10, PDCD6, KRT18, PEF1, COL12A1, RAB8A, CAPN2, HTRA1, STK24, GAPDH, PLXNB2, COL1A1, DDAH2, ANXA1, PAFAH1B1, VCP, APPL2, ADH5, PRXL2B, GNAI2, PTGFRN, IST1, HSPA12A, HBE1, MBL2, F2, MMP2, VPS37B, CSE1L, C8G, LDHA, COL11A1, PSMA3, FMNL3, TKT, CDC42, RAB14, IGSF8, S100A14, CHMP1B, VASN, PPIL1, STXBP1, SERPINF1, RALA, SRI, CLIC4, COL5A2, PHGDH, ALDH9A1, LAP3, ALDOC, GNAI1, VPS35, C8A, ARPC5, TMX1, ACTR3, RHEB, AHCYL1, RPL28, RAC1, H4C4, CACNA2D1, AKR1A1, HSPB1, MVP, GLG1, CDC42BPB, APOB, GNA11, ARPC5L, RAP1B, NID1, DCTN2, CLIC1, GANAB, SERPINA3, RAPGEFL1, N4BP2L2, PSMC6, NRP2, KIF11, EHD4, SDCBP, ITGB5, KRAS, F5, ARRDC1, C3, C4A, ACTR1A, EPHA3, ITGB7, H2AB2, P3H1, RPS11, HSPD1, COL15A1, ATP2B2, NRAS, SLC3A2, C6, ANGPTL2, FGG, RENBP, YWHAG, ILK, ATP1B1, VPS28, TSG101, ITIH4, PARK7, YWHAZ, SLC29A1, SNX12, CRELD1, F10, VPS36, ARHGDIB, ITGB2, NIBAN2, SERPIND1, ACP1, CRYAB, MAMDC2, ALDH1L1, ABI1, VTA1, RDX, GALK1, KRT6B, YWHAQ, APRT, CC2D1A, NPEPPS, EPHB4, DSTN, MPZL1, STOML1, RARS1, TUBA1A, MFGE8, COL2A1, ATP6V1B2, CCT6A, CHMP6, RRAS, CHP1, G6PD, RHOG, ST13, ATP6V0E2, PXDN, SH3BGRL3, FTH1, JADE2, ATP6AP1, PLOD3, ANXA13, NOTCH3, ADAM10, PSMB6, VAMP3, ARF1, S100A4, PSMA5, ECE1, RAP2B, FAT4, PSMB3, C7, CAPN1, LAMP2, SLC22A11, MAN2B2, SLC44A2, TPP1, GC, RAB13, SLC1A4, MXRA8, RPS18, ITGA5, MAN1A1, RAB35, TPI1, GLIPR2, EMILIN1, WDR1, ORM1, EPHB2, ROR1, OXSR1, COL3A1, GRHPR, PACSIN2, RAB22A, CAPG, SERPINF2, GNG5, EPB41L2, RAB5C, TAGLN2, BASP1, FSTL1, TGFBI, EHBP1, YWHAE, ARPC2, CYSTM1, AGT, DNAJA1, M6PR, EPHB3, AFP, C1QC, RRAS2, CNDP2, NARS1, SLC16A1, PSMB5, NID2, SOD1, EPHA5, CDK5, KRT79, S100A16, ATP6V1D, SLC25A3, PTX3, ITIH2, ADIPOQ, COL6A2, FLOT1, FGB, PFN2, C1QA, OLA1, LOXL2, CD5L, PSMB4, CCT2, PDCD6IP, ITIH3, CAP1, GET3, MARCKS, CPNE5, FETUB, NUTF2, DIP2B, PLBD2, CLU, PLD3, PRDX6, SPP2, LCP1, NT5E, SPAG9, TUBB8, TBC1D21, PLAU, ACTR2, NOTCH2, GLB1L3, GNAI3, SCAMP3, EPHA2, NAPA, H2BC18, PFKL
